Paper: PMC9115856
Gene lists read by software from the paper's tables and supplementary files (Rummagene). Names were converted to human gene symbols, whatever the organism studied; row order is not kept.

Column: Table_1.xlsx-ferroptosis_driver-symbol
Caption: Ferroptosis suppressor, driver and marker genes from FerrDB database  Click here for additional data file
Genes (172): ABCC1 ACADSB ACO1 ACSF2 ACSL4 ACVR1B AEBP2 AGPAT3 AGPS ALOX12 ALOX12B ALOX15 ALOX15B ALOX5 ALOXE3 AMN ANO6 AQP3 AQP5 AQP8 ATF3 ATF4 ATG13 ATG16L1 ATG3 ATG4D ATG5 ATG7 ATM ATP5MC3 BACH1 BAP1 BECN1 BID BRD7 BRPF1 CARS1 CD82 CDCA3 CDKN2A CDO1 CGAS CHAC1 CHP1 CS CTSB CYB5R1 CYBB CYP4F8 DCAF7 DLD DNAJB6 DPP4 DUOX1 DUOX2 EGFR EGLN2 ELAVL1 ELOVL5 EMC2 EPAS1 FADS1 FAR1 FBXW7 FLT3 G6PD GABARAPL1 GABARAPL2 GLS2 GOT1 GPAT4 GRIA3 GSK3B HDDC3 HIF1A HILPDA HMGB1 HMOX1 HRAS IDH1 IFNG IL1B IL6 INTS2 IREB2 KEAP1 KRAS LCE2C LIG3 LONP1 LPCAT3 LPIN1 LYRM1 MAP1LC3A MAP3K11 MAPK1 MAPK14 MAPK3 MAPK8 MAPK9 MDM2 MDM4 MFN2 MIOX MLLT1 MMD MTCH1 MTDH MYB NCOA4 NOX1 NOX3 NOX4 NOX5 NR1D1 NR1D2 NRAS OSBPL9 PANX1 PEBP1 PEX10 PEX12 PEX2 PEX3 PEX6 PGD PHF21A PHKG2 PIK3CA POM121L12 POR PRKAA1 PRKAA2 PRKCA PTEN RPL8 SAT1 SCP2 SELENOI SIRT1 SIRT3 SLC11A2 SLC1A5 SLC25A28 SLC38A1 SLC39A14 SMAD7 SNCA SNX4 SOCS1 STING1 TBK1 TF TFR2 TFRC TGFB1 TGFBR1 TIMM9 TLR4 TNFAIP3 TP53 TSC1 TTPA ULK1 ULK2 USP7 VDAC2 WIPI1 WIPI2 WWTR1 YY1AP1 ZEB1

Column: Table_1.xlsx-ferroptosis_driver-hgncid
Caption: Ferroptosis suppressor, driver and marker genes from FerrDB database  Click here for additional data file
Genes (172): ABCC1 ACADSB ACO1 ACSF2 ACSL4 ACVR1B AEBP2 AGPAT3 AGPS ALOX12 ALOX12B ALOX15 ALOX15B ALOX5 ALOXE3 AMN ANO6 AQP3 AQP5 AQP8 ATF3 ATF4 ATG13 ATG16L1 ATG3 ATG4D ATG5 ATG7 ATM ATP5MC3 BACH1 BAP1 BECN1 BID BRD7 BRPF1 CARS1 CD82 CDCA3 CDKN2A CDO1 CGAS CHAC1 CHP1 CS CTSB CYB5R1 CYBB CYP4F8 DCAF7 DLD DNAJB6 DPP4 DUOX1 DUOX2 EGFR EGLN2 ELAVL1 ELOVL5 EMC2 EPAS1 FADS1 FAR1 FBXW7 FLT3 G6PD GABARAPL1 GABARAPL2 GLS2 GOT1 GPAT4 GRIA3 GSK3B HDDC3 HIF1A HILPDA HMGB1 HMOX1 HRAS IDH1 IFNG IL1B IL6 INTS2 IREB2 KEAP1 KRAS LCE2C LIG3 LONP1 LPCAT3 LPIN1 LYRM1 MAP1LC3A MAP3K11 MAPK1 MAPK14 MAPK3 MAPK8 MAPK9 MDM2 MDM4 MFN2 MIOX MLLT1 MMD MTCH1 MTDH MYB NCOA4 NOX1 NOX3 NOX4 NOX5 NR1D1 NR1D2 NRAS OSBPL9 PANX1 PEBP1 PEX10 PEX12 PEX2 PEX3 PEX6 PGD PHF21A PHKG2 PIK3CA POM121L12 POR PRKAA1 PRKAA2 PRKCA PTEN RPL8 SAT1 SCP2 SIRT1 SIRT3 SLC11A2 SLC1A5 SLC25A28 SLC38A1 SLC39A14 SMAD7 SNCA SNX4 SOCS1 STING1 TAFAZZIN TBK1 TF TFR2 TFRC TGFB1 TGFBR1 TIMM9 TLR4 TNFAIP3 TP53 TSC1 TTPA ULK1 ULK2 USP7 VDAC2 WIPI1 WIPI2 WWTR1 YY1AP1 ZEB1

Column: Table_1.xlsx-ferroptosis_suppressor-symbol
Caption: Ferroptosis suppressor, driver and marker genes from FerrDB database  Click here for additional data file
Genes (117): ABHD12 ACOT1 ACSL3 AHCY AIFM2 AKR1C1 AKR1C2 AKR1C3 ALDH3A2 AR ARF6 ATF2 ATF4 BCAT2 BMAL1 BRD2 BRD3 BRD4 BRDT CA9 CAV1 CBS CD44 CDH1 CDKN1A CHMP5 CHMP6 CISD1 CISD2 CP DAZAP1 DECR1 ENPP2 FADS2 FANCD2 FH FNDC5 FTH1 FTL FTMT FXN FZD7 GCH1 GCLC GDF15 GLRX5 GPX4 HCAR1 HELLS HIF1A HMOX1 HSF1 HSPA5 HSPB1 IDH2 ISCU JUN KDM3B LAMP2 MT1G MTF1 MTOR MUC1 NCOA3 NEDD4 NEDD4L NF2 NFE2L2 NFS1 NOS2 NQO1 NR4A1 NR5A2 NT5DC2 OTUB1 P4HB PANX2 PARK7 PIK3CA PIR PLA2G6 PLIN2 PML PPARA PPP1R13L PRDX1 PRDX6 PRKAA2 PROM2 RB1 RELA RPTOR RRM2 SCD SESN2 SIAH2 SIRT3 SLC16A1 SLC3A2 SLC40A1 SLC7A11 SQSTM1 SRC SREBF1 SREBF2 STAT3 STK11 SUV39H1 TF TFAM TFAP2A TMBIM4 TP53 TP63 VDAC2 VDR ZFP36

Column: Table_1.xlsx-ferroptosis_suppressor-hgncid
Caption: Ferroptosis suppressor, driver and marker genes from FerrDB database  Click here for additional data file
Genes (118): ABHD12 ACOT1 ACSL3 AHCY AIFM2 AKR1C1 AKR1C2 AKR1C3 ALDH3A2 AR ARF6 ATF2 ATF4 BCAT2 BMAL1 BRD2 BRD3 BRD4 BRDT CA9 CAV1 CBS CD44 CDH1 CDKN1A CHMP5 CHMP6 CISD1 CISD2 CP DAZAP1 DECR1 ENPP2 FADS2 FANCD2 FH FNDC5 FTH1 FTL FTMT FXN FZD7 GCH1 GCLC GDF15 GLRX5 GPX4 HCAR1 HELLS HIF1A HMOX1 HSF1 HSPA5 HSPB1 IDH2 ISCU JUN KDM3B LAMP2 MT1G MTF1 MTOR MUC1 NCOA3 NEDD4 NEDD4L NF2 NFE2L2 NFS1 NOS2 NQO1 NR4A1 NT5DC2 OTUB1 P4HB PANX2 PARK7 PIK3CA PIR PLA2G6 PLIN2 PML PPARA PPP1R13L PRDX1 PRDX6 PRKAA2 PROM2 RB1 RELA RNF113A RPTOR RRM2 SCD SESN2 SIAH2 SIRT3 SLC16A1 SLC3A2 SLC40A1 SLC7A11 SQSTM1 SRC SREBF1 SREBF2 STAT3 STK11 SUV39H1 TF TFAM TFAP2A TMBIM4 TP53 TP63 TTBK2 VDAC2 VDR ZFP36

Column: Table_1.xlsx-ferroptosis_marker-symbol
Caption: Ferroptosis suppressor, driver and marker genes from FerrDB database  Click here for additional data file
Genes (106): ACSF2 AGPAT3 ALB ALOX12 ALOX15 ALOX5 ANGPTL7 ARRDC3 ASNS ATF3 ATF4 ATP5MC3 ATP6V1G2 AURKA BNIP3 CAPG CBS CEBPG CHAC1 CXCL2 DDIT3 DDIT4 DRD4 DRD5 DUSP1 EIF2AK4 EIF2S1 ELAVL1 FTH1 FTL GABPB1 GDF15 GPT2 GPX2 GPX4 HAMP HAVCR1 HBA1 HERPUD1 HIC1 HMGB1 HMOX1 HNF4A HSD17B11 HSPB1 IL33 IL6 IREB2 JDP2 KLHL24 LRRFIP1 LURAP1L MAFG MAP3K5 MAPK14 MMP13 MT3 NCF2 NFE2L2 NGB NNMT NOS2 OXSR1 PCK2 PLIN4 PRDX1 PSAT1 PTGS2 RELA RGS4 RIPK1 RPL8 RRM2 SELENOS SESN2 SETD1B SLC1A4 SLC2A1 SLC2A12 SLC2A14 SLC2A3 SLC2A6 SLC2A8 SLC3A2 SLC40A1 SLC7A11 SLC7A5 SP1 SRXN1 STEAP3 STMN1 TF TFAP2C TFRC TRIB3 TSC22D3 TUBE1 TXNIP TXNRD1 UBC VEGFA VLDLR XBP1 YWHAE ZFP69B ZNF419

Column: Table_1.xlsx-ferroptosis_marker-hgncid
Caption: Ferroptosis suppressor, driver and marker genes from FerrDB database  Click here for additional data file
Genes (105): ACSF2 AGPAT3 ALB ALOX12 ALOX15 ALOX5 ANGPTL7 ARRDC3 ASNS ATF3 ATF4 ATP5MC3 ATP6V1G2 AURKA BNIP3 CAPG CBS CEBPG CHAC1 CXCL2 DDIT3 DDIT4 DRD4 DRD5 DUSP1 EIF2AK4 EIF2S1 ELAVL1 FTH1 FTL GABPB1 GDF15 GPT2 GPX2 GPX4 HAMP HBA1 HERPUD1 HIC1 HMGB1 HMOX1 HNF4A HSD17B11 HSPB1 IL33 IL6 IREB2 JDP2 KLHL24 LRRFIP1 LURAP1L MAFG MAP3K5 MAPK14 MMP13 MT3 NCF2 NFE2L2 NGB NNMT NOS2 OXSR1 PCK2 PLIN4 PRDX1 PSAT1 PTGS2 RELA RGS4 RIPK1 RPL8 RRM2 SELENOS SESN2 SETD1B SLC1A4 SLC2A1 SLC2A12 SLC2A14 SLC2A3 SLC2A6 SLC2A8 SLC3A2 SLC40A1 SLC7A11 SLC7A5 SP1 SRXN1 STEAP3 STMN1 TF TFAP2C TFRC TRIB3 TSC22D3 TUBE1 TXNIP TXNRD1 UBC VEGFA VLDLR XBP1 YWHAE ZFP69B ZNF419
